Paper: PMC3082194
Gene lists read by software from the paper's tables and supplementary files (Rummagene). Names were converted to human gene symbols, whatever the organism studied; row order is not kept.

Column: JCB_201010022.nxml--Mutation
Caption: include the Zellweger syndrome spectrum (ZSS) disorders and rhizomelic chondrodysplasia punctata (RCDP) type I (**Table I**)  PEX mutations associated with the ZSS disordersPEX1PEX2PEX3PEX5PEX6PEX10PEX12PEX13PEX14PEX16PEX19PEX26
Genes (12): PEX12 PEX1 PEX10 PEX16 PEX6 PEX26 PEX5 PEX14 PEX3 PEX13 PEX19 PEX2
